Paper: PMC5345725
Gene lists read by software from the paper's tables and supplementary files (Rummagene). Names were converted to human gene symbols, whatever the organism studied; row order is not kept.

Column: 953TableS7.xlsx-K4-ID
Caption: Click here for additional data file
Genes (1000): AANAT, AASDH, AATF, ABCA1, ABCA3, ABCB6, ABCC10, ABHD12, ABHD14A, ABI2, ACACA, ACAD11, ACADS, ACAP3, ACAT2, ACBD3, ACO2, ACOD1, ACOT11, ACOT13, ACOX3, ACP6, ACSBG1, ACSF2, ACSS2, ACTR6, ADAM12, ADAM8, ADAMTS10, ADAMTS12, ADAMTS18, ADAMTS9, ADGRB3, ADGRL2, ADNP, ADORA3, ADTRP, AGBL5, AGGF1, AGT, AHCY, AJM1, AKAP9, ALCAM, ALDH1A2, ALDH7A1, ALPL, ALYREF, AMDHD1, AMOTL2, ANAPC16, ANGPT1, ANGPT2, ANGPTL2, ANKEF1, ANKRD13A, ANKRD27, ANKRD6, ANKS4B, ANXA13, ANXA7, AP1M2, AP3D1, AP3M1, AQP1, AR, ARFRP1, ARHGAP21, ARID1A, ARMC2, ARPC5L, ARSJ, ASPN, ASTE1, ATG13, ATOX1, ATP13A1, ATP13A5, ATP4B, ATP6V0A1, ATP6V1D, ATXN3, B3GALNT2, B3GNT7, B4GALNT3, BAG3, BAIAP2L1, BBS5, BCAN, BCAR3, BCAS3, BCL2L1, BCL2L13, BCS1L, BET1L, BICRA, BMP4, BORCS5, BORCS8, BRAT1, BRCA2, BRD2, BRF1, BRPF1, BTBD6, BTF3L4, BYSL, C17orf75, C2, C3orf38, CACNA2D4, CAD, CAMK1, CAMK1G, CAMKV, CAPN7, CAPN9, CAPZB, CARHSP1, CASKIN1, CC2D2A, CCDC28B, CCDC33, CCDC73, CCN1, CCNG1, CCNK, CCNT1, CCR9, CD163L1, CD180, CD200R1, CD5, CD79B, CD8A, CDC7, CDC73, CDCP1, CDH23, CDK13, CDK14, CDKN1B, CDS1, CEMIP, CEP68, CFAP44, CFAP57, CFAP70, CFDP1, CFLAR, CHADL, CHD6, CHST11, CHSY1, CIAPIN1, CIDEC, CISD2, CKB, CLEC3B, CLSPN, CLSTN2, CLTB, CLUH, CNGA4, CNKSR1, CNMD, CNOT10, CNOT6, CNP, CNTRL, COG4, COL10A1, COL4A1, COL4A2, COL4A4, COL4A5, COL6A3, COL9A3, COLEC12, COMMD9, COMT, COPA, COPB2, COQ9, CORO1B, CORO7, COX15, CPM, CRIM1, CRTC1, CSF3R, CSNK1D, CST7, CTNNA1, CUBN, CUEDC2, CUL4B, CXCR5, CYB5D2, CYFIP1, CYTH3, CYTH4, CZIB, DAP3, DCBLD1, DCBLD2, DCLRE1B, DDX3X, DENND10, DENND11, DENND2D, DENND6B, DERL3, DHDH, DHRS12, DHX30, DHX57, DIABLO, DIPK2A, DIS3, DISP2, DLG3, DNAAF1, DNAH1, DNAI4, DNAJA4, DNAJC10, DNAJC11, DNAJC7, DNALI1, DNASE1, DNER, DOCK10, DOK3, DONSON, DOP1B, DPH2, DPH5, DPP4, DPYSL3, DRC11, DRD3, DST, DSTN, DTX3L, DUSP10, DUSP23, DYNC1I1, DYNLT2, E2F5, E4F1, ECD, ECEL1, ECHS1, ECM2, EDA2R, EEF1B2, EFHC1, EGFLAM, EGFR, EIF2AK3, EIF2AK4, EIF2B5, EIF2S1, EIF3D, EIF4E, EIF4ENIF1, EIF4G2, EIF5, ELAC2, ELOA, EML6, ENTR1, EPAS1, EPC1, EPHA1, EPHB6, EPN3, ERBB4, ERC2, ERCC3, ERCC6L, ERI3, ERICH6B, ERLIN1, ERMP1, ERN2, ESCO2, ESYT3, ETFBKMT, ETV5, EVC2, EXOC8, EXOSC9, F2RL1, FAABTP, FADS1, FAM13A, FAM163B, FAM174A, FAN1, FBN1, FBXL18, FBXL20, FBXO33, FBXO34, FBXO41, FBXO42, FBXO47, FBXW11, FBXW2, FBXW5, FBXW7, FGF1, FGF23, FHL1, FIRRM, FKBP15, FKBP4, FLI1, FMOD, FNDC7, FNDC9, FSCN1, FSD2, FSIP1, FUCA2, GALE, GALK2, GARRE1, GAS1, GAS6, GASK1B, GATD1, GCC1, GCNA, GDPD2, GEMIN4, GFM1, GFRA1, GGA2, GHRH, GINS2, GIT1, GLCCI1, GMCL1, GMDS, GMEB2, GNB1L, GNE, GNG11, GP5, GPLD1, GPRC5B, GRAMD2B, GRAP2, GREB1L, GRIN3B, GRK6, GRPEL1, GSE1, GSN, GTF2H1, GTF3C1, GTF3C6, GTPBP2, GTPBP4, GTPBP8, GZMM, H3-3B, HACD2, HACE1, HAGHL, HAUS2, HCLS1, HDAC10, HDLBP, HEATR1, HEATR5A, HEBP2, HECTD4, HGD, HIBCH, HIC1, HIF1A, HIP1R, HNRNPA0, HNRNPA2B1, HNRNPU, HOGA1, HPD, HPDL, HS6ST2, HSF2, HSPB7, HTATSF1, HTR3A, HTR6, IAH1, IDE, IFITM5, IFNGR2, IFNLR1, IGF2BP3, IGF2R, IGFBP1, IGFBP2, IGSF10, IL13RA2, IL16, IL17B, IL17RC, IL6, IMPDH2, INO80C, INPP5E, IP6K3, IPO13, IPO7, IPPK, IRAK2, IRF2BP2, IRF5, IRS1, ISCU, ITGA2, ITGB4, ITPR3, JAM3, JAZF1, JOSD1, JTB, JUN, KANK3, KANK4, KANSL3, KARS1, KAT5, KAT7, KATNAL2, KATNB1, KCND3, KCNH4, KCNK1, KCNRG, KCNT2, KCTD7, KDM1A, KDM1B, KDM2A, KIF7, KIF9, KLHDC3, KLHDC8B, KLHL11, KLHL17, KLHL20, KLHL22, KLHL25, KLHL29, KLHL30, KLHL7, KLHL8, KNOP1, KREMEN1, KRTCAP3, LAMA3, LAMA5, LARGE2, LBP, LCK, LCT, LDHA, LGALSL, LHFPL4, LIMA1, LLGL1, LLGL2, LMF2, LMNB1, LOXL2, LRIG1, LRRC10, LRRC41, LRRC46, LRRC52, LRRC74B, LRRIQ4, LRRK1, LRSAM1, LRWD1, LSAMP, LTN1, LYPLA2, M6PR, MAB21L3, MAD1L1, MAMDC4, MAMLD1, MAP1A, MAPK6, MAPRE3, MAPT, MARCKSL1, MARVELD2, MAST2, MAT2B, MATCAP1, MAU2, MBNL1, MCAM, MCAT, MCM3AP, MED20, MEF2A, MEGF11, METTL25B, METTL6, MICU1, MINDY2, MISP, MITD1, MKX, MLH3, MMACHC, MMS19, MNS1, MNT, MOB4, MORF4L1, MOSPD1, MOV10, MPHOSPH8, MPI, MROH1, MRPL58, MRTFB, MSH4, MTCL2, MTERF2, MTFMT, MTIF2, MTMR10, MTMR2, MXRA5, MYO1E, MYO7B, MYOC, MYOM3, N4BP3, NABP1, NACAD, NAGPA, NCAPD2, NCAPD3, NCDN, NCF2, NCOA4, NDEL1, NDRG1, NDUFAF4, NDUFB9, NEFH, NEK9, NEMP2, NEURL2, NFE2L2, NHSL3, NID2, NIT2, NKAP, NKRF, NOC3L, NODAL, NOL11, NOP16, NOTCH2, NOX1, NPEPPS, NPHP1, NPLOC4, NR3C2, NRK, NRSN2, NT5C2, NT5C3A, NUDCD1, NUDCD2, NUDT1, NUP107, NUP188, NUP210L, NUP50, NXN, NXPH2, OAZ2, ODAD4, OGFOD2, OGN, OLFML2A, OPHN1, ORC3, P2RX3, P2RX4, P2RY13, P4HA3, PACC1, PACRG, PACS2, PADI2, PADI3, PAN2, PAPOLA, PARP9, PARS2, PCBD1, PCDH12, PCNX4, PCOLCE2, PDAP1, PDCD4, PDCD5, PDE5A, PDE6C, PDIA6, PDSS1, PEAR1, PERM1, PEX11G, PEX12, PFKL, PFKM, PGRMC1, PGS1, PHACTR1, PHAX, PHC1, PHF13, PHF14, PHGDH, PIAS4, PIGT, PIK3CA, PISD, PITPNM1, PITPNM3, PKDCC, PKN2, PKP2, PLA2G12B, PLAT, PLCD4, PLCG1, PLCXD2, PLEKHB1, PLEKHF1, PLEKHJ1, PLK1, PLPPR4, PLTP, PLVAP, PNKD, PNPLA6, POLB, POLD2, POLE2, POLR1B, PPA2, PPEF2, PPHLN1, PPIL2, PPP1R13B, PPP1R15B, PPP1R1B, PPP2R2B, PPP2R3C, PPP2R5A, PPT1, PRADC1, PRELID1, PREPL, PRF1, PRICKLE1, PRKAB1, PRKDC, PRR14L, PRRX1, PRSS12, PRSS35, PSD, PSEN2, PSMB1, PSMG3, PTCD3, PTCH2, PTH, PTK2B, PTPA, PTPN23, PTPN6, PUSL1, PXK, PYGO2, RAB17, RAB24, RAC3, RAD54L, RAD9B, RAE1, RAI1, RALBP1, RALY, RAMAC, RAP1B, RAP2C, RARS1, RARS2, RASGEF1A, RB1, RBM34, RBM7, RBPJL, RBPMS, RCC1L, RECK, RECQL5, REL, REV1, RFC5, RFTN1, RGMA, RHOBTB1, RHOBTB2, RHPN2, RIPOR1, RIPOR3, RMND1, RNF139, RNF25, RNF32, RNF34, RNF44, RNFT1, RP2, RPF1, RPL19, RPL8, RPLP0, RPP38, RPS6KL1, RPTOR, RRAD, RRBP1, RRP12, RTN4RL2, RUFY1, RUFY2, RUSC1, RYR3, SACK1C, SAMD11, SAMD3, SAMM50, SAP30BP, SAR1A, SBNO2, SCLT1, SCMH1, SCN4A, SCNN1D, SCRN3, SDHA, SDR16C5, SELENOM, SEMA6A, SEMA6D, SERAC1, SERINC2, SERPINB5, SERPINF2, SERPINH1, SETDB2, SGSM3, SH2D2A, SH2D3C, SHISA5, SIDT2, SIL1, SIMC1, SKIC2, SLA, SLC10A1, SLC11A1, SLC12A3, SLC16A2, SLC18A2, SLC23A1, SLC23A3, SLC24A3, SLC25A20, SLC26A1, SLC26A6, SLC27A1, SLC29A4, SLC2A4RG, SLC30A7, SLC33A1, SLC35F6, SLC39A14, SLC44A3, SLC47A2, SLC4A10, SLC4A2, SLC4A5, SLC5A11, SLC5A9, SLC66A2, SLC67A1, SLC68A1, SLC6A20, SLC6A9, SLC7A3, SLTM, SLU7, SMARCAD1, SMC5, SMPDL3B, SMTN, SNED1, SNW1, SNX12, SNX29, SPATA7, SPECC1L, SPG11, SPG21, SPPL3, SPSB3, SPTAN1, SPTBN1, SQLE, SRFBP1, SRGAP3, SRPK2, SRPRA, SRR, SRSF5, SS18L1, SSR3, SSTR4, ST6GALNAC2, ST6GALNAC5, STAR, STARD5, STARD9, STK11IP, STK32A, STOM, STUB1, STX16, STX3, STXBP3, SUN2, SVEP1, SVOPL, SWAP70, SWT1, SYBU, SYN3, SYNCRIP, SYNGR2, SYPL2, SYT6, TACR2, TADA2A, TAF1C, TARBP1, TASOR2, TBC1D22B, TBC1D9, TBCD, TCERG1, TCF12, TCHP, TDRD6, TEAD4, TECTA, TEKT1, TELO2, TENM3, TERF2IP, TESC, TESK2, TEX10, TEX2, TFDP2, TGS1, THAP12, TIGD5, TIMM10, TJP3, TLCD5, TLE5, TLN2, TLR5, TMC5, TMEM165, TMEM186, TMEM204, TMEM213, TMEM266, TMEM38B, TMEM52B, TMEM53, TMEM9, TMPRSS12, TNFSF10, TNKS2, TNN, TNNC2, TNNI2, TNRC6A, TOMM70, TP73, TPK1, TRAT1, TRH, TRIM23, TRIM59, TRIP12, TRMT5, TRMT9B, TRNT1, TSG101, TSPAN10, TSPAN6, TSPO2, TSSK3, TTC7A, TTPAL, TUBGCP4, TWF2, TXNDC5, UBE2D3, UBE2R2, UBIAD1, UCK1, UGDH, UHMK1, UHRF2, ULK1, UNC13D, UNC80, UROC1, USP19, USP47, UTP20, UTS2, VASH2, VAT1, VCL, VDR, VIPR2, VPS13D, VPS26C, VPS29, VPS54, VSTM5, VSX1, VWA1, VWA5B2, WDR12, WDR81, WFIKKN2, WNT4, XPNPEP2, XRCC2, XRRA1, YOD1, ZBTB11, ZBTB17, ZC2HC1B, ZC2HC1C, ZCCHC2, ZCCHC24, ZDHHC17, ZER1, ZFP91, ZFYVE1, ZNF276, ZNF423, ZNF512, ZNF598, ZNF609, ZNF746, ZNF830, ZP3, ZRSR2, ZSWIM3, ZSWIM7
